Paper: PMC5337241
Source: Rummagene, which extracts columns of genes from supplementary tables. Genes are given as human symbols even where the study used another organism, and not in the table's order.

Column: 11239_2016_Article_1449.nxml--Gene
Caption: After Bonferoni correction, CBS rs28**5**  Associations between homocysteine metabolism related SNPs and CIMT indexes in multi-level mixed-effects regression modelIndex changes per risk allele#MTHFRMTRMTRRBHMTSHMT1CBS
Genes (6): BHMT, CBS, MTHFR, MTR, MTRR, SHMT1
